Source: Rummagene, which extracts columns of genes from supplementary tables. Genes are given as human symbols even where the study used another organism, and not in the table's order.

Genes (10): PLEKHM1, ACKR2, C6, NDUFA2, UBA7, DIO2, C2, C4A, C12orf57, ENPP3
Column: 41396_2022_1303_MOESM2_ESM.xlsx-SupSD4_Leaf13-Well

Paper: PMC9666465
